Gene lists read by software from the paper's tables and supplementary files (Rummagene). Names were converted to human gene symbols, whatever the organism studied; row order is not kept.

Genes (8): IL10 IL17A IL2 IL22 IL4 IL6 IL9 TNF
Column: cancers-12-00524.nxml--Cytokine
Caption: manipulating their production in order to intervene in the natural history of the disease (**Table 1**)  Effects of cytokines on the cellular dynamics of B-cell lymphocytic leukemia (B-CLL)IL-2IL-4IL-6IL-8IL-9IL-10IL-17IL-21IL-22IL-23TNF-alpha

Paper: PMC7072434
